Paper: PMC12866087
Source: Rummagene, which extracts columns of genes from supplementary tables. Genes are given as human symbols even where the study used another organism, and not in the table's order.

Column: mmc1.pdf-1-Unnamed_2; mmc2.pdf-27-Unnamed_2
Genes (39): ABAT, ABCA1, ABI3, ACVR1, ACVR1B, ADAM17, AGO1, ANAPC1, BLVRA, CBL, CCNK, CD9, CDKN2D, DGKA, FGF1, FZR1, H2AC19, H2AC25, H2BC12, H2BC6, H3C15, H4C12, IL1B, IL6, KLK8, LEFTY2, MAPK11, MAPK14, NRG1, NUP62, PLK2, RBCK1, RGS16, SOCS1, TERF2, TFDP1, TGFBR1, TRIAP1, UBB

Column: mmc1.pdf-1-Unnamed_3; mmc2.pdf-27-Unnamed_3
Genes (39): ABCC5, ABL1, AGO3, ANAPC10, ANG, APC, APOA1, BAG4, BLVRB, CCP110, CEBPB, CSF1, DNTTIP2, FGF2, H2AC20, H2AJ, H2AX, H2BC12L, H2BC7, H3C2, H4C13, IL2, IL6, JUN, KRT17, LTBP2, MAPK14, MAPK3, OPA1, PAPPA, PLK3, RHBDF2, RIPK1, SP1, TERT, TFDP2, TGIF1, TRIB3, UBC

Column: mmc1.pdf-1-Unnamed_4; mmc2.pdf-27-Unnamed_4
Genes (38): ABHD4, AGO4, AKT3, ANAPC11, ANGPT1, ARID4B, BIRC2, CARD8, CD81, CSF2, CXCL8, DRAM1, FGF7, H2AC4, H2BC13, H2BC8, H3C3, H4C14, HBEGF, HLA-G, HMOX1, IL32, IL6R, LDHB, MAP3K7, MAPK1, MAPK8, PAWR, PECAM1, PLXNB2, RNF19B, RNF31, SPHK1, THBS1, TNIK, TP53, TSC22D1, UBE2D1

Column: mmc1.pdf-1-Unnamed_5; mmc2.pdf-27-Unnamed_5
Genes (29): BMP2, CCL26, CDK4, CDKN2B, CTSF, E2F3, EDN1, FOXO3, H2AJ, H2BC14, H3-3B, H3C4, H4C4, HIPK2, IGFBP6, IRAK1, MAP2K3, MAP2K6, MIB2, MMP12, MNT, OSGIN1, RAD51C, RBBP4, SMAD3, SMC5, TNF, TOB1, UBE2D1

Column: mmc1.pdf-1-Unnamed_6; mmc2.pdf-27-Unnamed_6
Genes (29): BTG1, CCL3, CDK6, CGAS, CYFIP2, EED, EGF, FUCA1, H2AX, H2BC15, H3C1, H3C6, H4C5, ID1, IGFBP7, ISCU, MAP2K4, MAP2K7, MMP13, MORC3, NSMAF, PCNA, RAD9A, RBBP7, SESN1, SMAD6, SMC6, TP53, UBE2E1

Column: mmc1.pdf-1-Unnamed_7; mmc2.pdf-27-Unnamed_7
Genes (30): BTG2, CCL4, CDKN1A, CITED2, DCXR, EGFR, EZH2, GADD45A, H2AZ1, H2BC17, H3C10, H3C7, H4C6, ID2, IL10, ITGB4, MAP2K6, MAP3K5, MMP14, NEK4, OPTN, PDGFA, RALGDS, RING1, SFN, SMAD7, SPI1, SPP1, TP63, UBE2S

Column: mmc1.pdf-1-Unnamed_9; mmc2.pdf-27-Unnamed_9
Genes (31): CASP1, CCL5, CDKN1B, DDB2, DNAJA3, EREG, FOS, GLS2, H2AZ2, H2BC21, H3C11, H3C8, H4C8, ID3, IL13, JAG2, MAP2K7, MAP4K4, MMP2, NEK6, OTUD1, PERP, RAP2B, RNF2, SLC19A2, SMURF1, SPX, SRF, TPD52L1, TRADD, VENTX

Column: mmc1.pdf-1-Unnamed_10; mmc2.pdf-27-Unnamed_10
Genes (29): CCL7, CCND2, CDKN2A, DDIT3, ECRG4, ESM1, GM2A, H2AB1, H2BC1, H2BC3, H3C12, H4C9, IFNGR2, IL15, JUN, MAP3K3, MAPK1, MMP3, NPM1, OTUD7B, PHLDA3, RB1, RPS27A, SLC35D1, SMURF2, TBX2, TIMP2, TPRKB, TRAF1

Column: mmc1.pdf-6-RASGRP3; mmc2.pdf-32-RASGRP3
Genes (48): ACTG1, AMD1, ARMCX3, ASAP1, BRK1, CD22, CEMIP2, CPNE5, CYCS, DDX27, DNAJC10, EIF4A3, ETS1, FAABTP, FNDC3A, FOXO1, H3-3B, ISG20L2, JUN, JUNB, KIAA1191, KLF6, LCP1, LONRF1, LSM8, MACROH2A1, MDH1, NASP, NR1H2, NUP58, PARP1, PELI1, PMAIP1, PTPN12, RAC1, RIOK3, RNMT, SBDS, SELENOK, SERPINB9, SF3B4, SLC20A1, SLC2A3, SYNE1, TERF2, TSPYL2, UBALD2, UBE2J1

Column: mmc1.pdf-6-MEX3C; mmc2.pdf-32-MEX3C
Genes (41): ACTB, ACTR3, ADAR, AIM2, ARF6, ARPC2, ATF4, BIRC3, CAP1, CAPZB, CCDC93, CCNL1, CMTM6, CS, EIF1, EIF5, ELK3, GNA13, GOLGA4, HMGN1, HNRNPA0, HSP90B1, HSPA9, IDI1, MYL12A, NAA50, NFKBIZ, OTUD5, PNRC1, RB1, RSRC2, SAT1, SKIL, SRSF3, STK17A, TAGAP, TCF3, TCF4, TRA2B, TYK2, YWHAB
